Paper: PMC9950741
Gene lists read by software from the paper's tables and supplementary files (Rummagene). Names were converted to human gene symbols, whatever the organism studied; row order is not kept.

Column: Table_2.xls-Tabelle1-SYMBOL
Caption: Click here for additional data file
Genes (804): EML4, BAZ1A, MLF1, AKT2, MAX, TFRC, MSN, FOXO3, ISX, ELANE, ELF3, PBX1, ERCC5, SOCS1, SBDS, ZRSR2, ACVR1, DKC1, RSPO2, TFE3, MTCP1, CBL, HOXC13, ABL2, JAK1, BCLAF1, LCP1, CRKL, KCNJ5, TLX1, STIL, CALR, MEF2B, NAB2, KIT, KAT6A, SGK1, AFF4, AXIN2, KDM6A, BRCA2, ACVR1B, GATA1, SSX4, TLX3, HNRNPA2B1, ARHGAP5, CCR4, WIF1, ASXL1, TRIM27, IGF1R, LATS2, COL1A1, MYD88, CDKN1C, ZNF217, CDH17, NFKBIA, COX6C, ROS1, BCL10, BCORL1, CD28, LCK, CCND2, RSPO3, PTPRD, ATM, CDK4, CASP3, SSX1, PTPN13, ZNF331, PAK3, CDK8, RIT1, TRIP11, CTNNB1, ERCC2, QKI, RAD51B, VEGFA, AR, SETD1B, MAFB, LASP1, PPP2R1A, TRRAP, NONO, RPL10, GATA3, FCRL4, DOT1L, ANK1, SMARCB1, KEL, LPP, NBN, SET, SDHB, RHBDF2, PDGFRA, EIF4A2, DICER1, FUBP1, TP63, BRIP1, ARHGEF12, CNBD1, GNA11, SS18L1, MUC4, CDK12, KRAS, NCOA1, HEY1, SH2B3, GPS2, CHST11, OLIG2, IKBKE, NFIB, THRAP3, PML, CD274, EED, ERG, RNF43, NRAS, LATS1, FIP1L1, ARAF, DDR2, PRKACA, SND1, ITGAV, NCOA2, MB21D2, TP53, HNF1A, BUB1B, CUL3, HOOK3, KAT6B, NF2, MYCN, RRAS, VAV1, TCL1A, NFATC2, CLIP1, MAML2, MGMT, BCL2, ARHGEF10, CTNND2, PRKDC, CSF3R, NSD1, CHD2, PPM1D, NTRK3, MYO5A, ROBO2, TSHR, TET2, CNBP, NKX2-1, TBX3, ELK4, EIF1AX, PTPRK, TGIF1, MGA, ERCC3, SF3B1, ETNK1, FGF19, CDKN1A, FBLN2, CTCF, PMS2, XRCC2, A1CF, ETV6, ERRFI1, NUP214, APC, RPN1, ZFHX3, RAD17, IRS2, MYOD1, HIF1A, CDH11, DDIT3, NUTM2A, TCF12, CHIC2, LYL1, SMARCD1, MSH2, GATA4, EPAS1, ELL, BAP1, RARG, STAT3, CRTC1, SMARCA4, WNK2, PPFIBP1, PMS1, ACKR3, AURKA, ABI1, BCL9, CREB3L1, USP8, JAZF1, EGFR, FANCA, HOXC11, BCL2L2, MUC16, BRD3, CHCHD7, ETV1, LSM14A, MLLT1, EZR, MET, TCEA1, RHOA, FANCD2, ASPSCR1, STAG2, ZNF479, DDX3X, DROSHA, SHOC2, ARID1B, ARNT, HMGA1, POLE, NTHL1, FANCF, XPA, PHF6, CREB3L2, PTPRC, PIM1, BCL2L12, DDX6, ATIC, ZNRF3, RPL5, EPS15, BARD1, LZTR1, MLLT11, MTOR, CCNE1, PHOX2B, BCL2L1, FOXO4, MSI2, CD209, EXT2, PRDM16, PBRM1, DDX5, CNTRL, BMP5, CARD11, PLAG1, ATRX, NBEA, FHIT, CREBBP, IKBKB, ARHGAP26, ERBB4, PIK3R1, KMT2A, ECT2L, GMPS, PICALM, MAP3K13, HOXA13, PAX3, DDB2, AKT3, MECOM, RUNX1, SIX2, MLLT3, KITLG, DEK, SFRP4, FRS2, MLH1, RBM10, IRF4, MUTYH, ZBTB16, CTNNA2, KIF5B, FUS, ARFRP1, ALK, HLF, MYC, GNAS, BCL9L, GLI1, FLCN, KAT7, CYSLTR2, MAP2K2, FGFR4, SLC34A2, RGPD3, ELN, KLK2, DNM2, YWHAE, CD79A, SDC4, CTNND1, CDKN2B, XPC, FGFR1, MITF, MAP2K1, FAM47C, TFEB, CSF1R, BLM, EPHB1, FGF14, CANT1, STAG1, SETD2, AMER1, FLI1, CASP8, POU5F1, BCL11A, MN1, CSMD3, EPCAM, DDX41, SDHAF2, ZBTB2, HIP1, USP6, TGFBR2, FAT3, FOXL2, RALGDS, SPOP, SFPQ, FLT3, LEF1, NUMA1, USP44, FGF6, FAM131B, PIK3CG, RMI2, SMC1A, NDRG1, SUZ12, POLH, RAD21, POU2AF1, GNAQ, ETV4, ARID1A, NACA, MAGI2, CHEK2, SLX4, SOS2, HGF, FAT4, SETDB1, SAMD9L, NOTCH1, BCR, PWWP2A, CLTC, MDM2, HOXD13, P2RY8, NR4A3, TFG, DCC, RAD51C, BTK, RAP1GDS1, SPECC1, CYP2C8, RET, ZNF703, NFKBIE, CDKN1B, TAL1, KLF4, PREX2, HOXB13, FGF10, MYH11, GSK3B, NIN, BCOR, MEN1, PIK3C2B, POLG, INPP4B, SRC, TOP2A, REL, CDC73, FEN1, NPM1, CCNC, CDX2, SALL4, FGF4, SDHC, CBFA2T3, PAX5, AFF3, FLNA, PRDM2, SDHD, PRDM1, ZEB1, AXL, EPHA7, PRF1, PIK3R2, SRP72, SMARCE1, CD79B, FGFR2, BCL11B, CNOT3, RANBP2, TNFRSF17, SPTA1, PRSS8, IRS4, TNFRSF14, KTN1, ERCC4, TFPT, RAD51D, KDM5C, BIRC3, CDKN2C, PTPN6, MAF, PABPC1, MCL1, HOXA9, KIAA1549, TAL2, AKT1, CEP89, RBM15, SPRED1, BCL6, NRG1, TMEM127, GID4, IL6ST, PAX8, BCL7A, MAP2K4, CBFB, NOTCH2, EP300, CRTC3, SMO, TCF7L2, IL7R, NF1, IDH1, WRN, HSP90AA1, GNA13, NCOA4, NOTCH3, CRNKL1, DIS3L2, DNMT3A, FGF3, GRM3, FANCL, PIERCE2, CBLC, HRAS, BAX, HMGA2, SIRPA, FANCB, ERC1, TCF3, DAXX, ZNF429, DGCR8, MPL, MNX1, EXT1, ACSL6, FANCE, NFE2L2, MLH3, CXCR4, TNC, GOLGA5, MYB, MAP3K1, GREM1, STRN, FAM135B, FH, TRIM24, PCM1, PDGFRB, HSP90AB1, JAK3, PLCG2, ASXL2, FOXO1, ATP1A1, POLQ, KLHL6, TPM3, KLF6, CACNA1D, PRPF40B, BRD4, CASP9, ACSL3, LIFR, FAS, CYLD, ZCCHC8, ETV5, COL2A1, NTRK2, GOPC, ESR1, HOXD11, RUNX1T1, DDX10, CEP57, GPHN, FGFR3, PALB2, FAT1, RICTOR, NT5C2, EIF3E, TAF15, NUTM1, TSC2, AFF1, CCNB1IP1, ATP2B3, SRGAP3, PRKCB, PCBP1, SDHA, SETBP1, OMD, MUC1, MDM4, RPTOR, RAD51, CCDC6, SRSF3, NSUN2, PRRX1, PTEN, AXIN1, NFKB2, ERBB2, HSD3B1, CDK6, POT1, CCND3, MYCL, RPL22, ZNF521, PDCD1LG2, RECQL4, RHOH, XPO1, PRKAR1A, SNCAIP, NCOR1, NCKIPSD, UBR5, TRAF7, POLD1, FOXR1, AIP, TAF1, HERPUD1, EMSY, FANCG, ALDH2, CUX1, TBL1XR1, TMPRSS2, IDH2, KMT2D, TET1, KMT2C, FNBP1, FLT1, SMAD3, TSC1, CEBPA, EBF1, KMT2B, CAMTA1, TEC, EZH2, NUP98, HOXA11, SIX1, REST, NUTM2B, IGF2, PTPN11, PSIP1, IGF2BP2, LMO1, NCOR2, PDE4DIP, BRAF, FOXA1, LMO2, PIK3CB, VTI1A, FCGR2B, TPM4, RASA2, CDKN2A, CHD4, APOBEC3B, JAK2, FANCC, SMAD4, KEAP1, TOP1, KDM5A, CBLB, MLLT6, CIITA, LRIG3, FOXP1, ARHGEF10L, TRIM33, JUN, LEPROTL1, EPHA5, SUFU, ZMYM3, PDGFB, SOX10, MAPK1, CHEK1, SPEN, PTPRB, FLT4, ACVR2A, CCND1, BMPR1A, IL2, ABL1, AKAP9, SOX21, FBXW7, KDSR, ZFP36L1, N4BP2, GPC5, FANCI, ZFP36L2, SOX2, RABEP1, CDH1, RFWD3, HLA-A, MACC1, SLC45A3, SOX9, SH3GL1, PPARG, SLIT2, RARA, RGS7, PLCG1, S100A7, WAS, GATA6, SRSF2, CIC, KNSTRN, STAT5B, LYN, NTRK1, STAT6, PTCH1, CLTCL1, CD74, PDK1, WWTR1, AURKB, ELF4, CNTNAP2, IKZF1, ITK, DNAJB1, CPEB3, RAD50, BCL3, CTNNA1, PAFAH1B2, IL21R, NUP93, DCAF12L2, LMNA, CD70, PRCC, TNFAIP3, RB1, MYH9, GABRA6, STK11, PIK3CA, LARP4B, IRF2, CDH10, SMAD2, EPHA3, BIRC6, FANCM, MSH6, TERT, PTPRT, FES, SOS1, SKI, CLP1, RAF1, FSTL3, KDR, FKBP9, GRIN2A, ZNF384, VHL, ERBB3, GATA2, BTG1, FBXO11, SYK, EWSR1, PRKCI, RAC1, DCTN1, ID3, MLLT10, CCR7, GPC3, BRCA1, LRP1B, WT1, PTK6, EXO1, MED12, COL3A1, MALT1, PAX7, PPP6C, ATR, TPR, ARID2, CREB1, INHBA, ANKRD26, ERCC1, FGF23, ATF1, CRLF2, FEV

Column: Table_2.xls-Tabelle1-Gene
Caption: Click here for additional data file
Genes (803): OLIG2, CDH11, PTK6, CBFA2T3, BCR, KITLG, IL6ST, TSC1, RAD51C, PPM1D, DDX5, RBM10, CASP8, SUZ12, JAK2, SOS2, STAG2, PTPRD, ANKRD26, CHEK1, HLF, HOXD13, REL, BRCA2, CYLD, MLLT6, EGFR, LCK, DDX3X, DICER1, MLLT3, GATA1, EPCAM, NCOA1, RPN1, PPFIBP1, ACVR1, DAXX, AKT1, CAMTA1, NCOA2, SOX10, CBFB, TMEM127, CLTC, SMARCB1, PTEN, NFE2L2, TERT, FBXW7, ROBO2, RGS7, ASPSCR1, PDGFB, ZCCHC8, ACVR2A, SMARCD1, CDKN2B, TFRC, FUBP1, TGFBR2, HOXA9, SOX9, LEF1, QKI, KMT2C, CACNA1D, RAD51B, RAC1, CDKN1C, NR4A3, KLK2, BCL10, PRKCI, FANCC, TRIM33, ZFP36L1, STK11, PRCC, IGF2, BAX, WIF1, KAT7, LSM14A, P2RY8, SETBP1, ID3, FGFR3, SMAD4, HLA-A, MPL, FKBP9, KEAP1, PML, COX6C, KCNJ5, MYOD1, MAP2K1, HOXA13, PAX7, CALR, FLCN, SFRP4, CRTC3, RMI2, PIK3R2, CDH17, ATP2B3, CEBPA, IL21R, PAX5, TAF1, SIRPA, RAP1GDS1, MITF, TRRAP, CHCHD7, RAD50, WAS, KDM5A, SNCAIP, IRS4, PRPF40B, CNOT3, EPHB1, GNAS, CD74, XPA, ITGAV, PRRX1, MN1, NCOA4, NUTM2A, CUL3, SGK1, SOX21, FGF4, PDK1, IRF2, LEPROTL1, MB21D2, PLCG2, DDX10, PPARG, MYO5A, NACA, ATIC, EZH2, ANK1, POLH, PAK3, KRAS, HIP1, PMS2, RSPO3, PDGFRB, MYC, RUNX1T1, PTPN6, LZTR1, FOXO4, FBLN2, SH2B3, BAZ1A, MEN1, ISX, SLX4, REST, NAB2, CBLC, GNAQ, ARHGAP26, SLC45A3, MAFB, FAT4, KMT2B, FLI1, LATS2, MAP3K13, IGF1R, CD70, TFE3, FANCM, HSP90AB1, MUC16, CREB3L2, ARFRP1, PIM1, POT1, MYCL, FANCF, HRAS, EIF3E, BLM, BRCA1, EPAS1, NRAS, BIRC3, AURKA, KLF4, NFKBIE, MAP3K1, ARID1A, CEP89, HOXD11, CCND1, ARID2, AFF1, INHBA, PRSS8, EBF1, ELN, JAZF1, NRG1, PTCH1, FES, EMSY, SALL4, CYSLTR2, LMO2, BRD3, TBX3, SDHAF2, AKAP9, MCL1, BCL2, TOP2A, ERC1, RAD51, RPTOR, A1CF, MAF, NTHL1, SKI, HOXA11, SUFU, KDSR, ZMYM3, EML4, ZNF703, KAT6A, HOXC11, MLF1, SHOC2, SDHA, VAV1, NT5C2, NUMA1, PHF6, MED12, CNTNAP2, MDM4, ARID1B, RABEP1, SMAD2, ZNF521, RUNX1, CTNND2, CANT1, ERG, EZR, PRKDC, DDR2, MAP2K4, WRN, ERBB2, ATF1, HOXB13, TNFRSF17, RBM15, RAD21, FGFR1, NUP214, CRNKL1, DDB2, PIERCE2, ERBB3, EPS15, SMO, LIFR, MDM2, CHD4, SS18L1, PPP6C, COL1A1, FOXO1, CCNB1IP1, ACKR3, STAG1, MYD88, ZNF217, CNTRL, SH3GL1, RARA, KEL, CCND3, ABL2, NUTM1, SETDB1, MLH3, STAT6, NTRK2, CDKN1B, FEN1, SMARCA4, XRCC2, FOXO3, FGF10, PTPN11, MLLT1, BCL2L12, TCF12, SETD2, ZNF331, CCND2, DDX41, TBL1XR1, RECQL4, ACVR1B, CCNC, SSX4, BUB1B, CTNND1, GABRA6, RPL22, BCL9, SMAD3, MGA, EWSR1, FANCI, TRIM27, FOXP1, SDHD, FNBP1, FAT3, ERBB4, TPM4, MUC4, TAL1, MLLT10, FAT1, BCL7A, HMGA2, GPS2, GREM1, PIK3CA, ALDH2, CRTC1, MET, RASA2, ETV4, HOOK3, DROSHA, SOCS1, TPM3, CHEK2, SRGAP3, MGMT, SLC34A2, CSF3R, CREB3L1, CCDC6, RB1, TAL2, MYH9, ARHGEF12, GMPS, WNK2, FBXO11, MTOR, CASP9, LRP1B, MAX, NUP98, MUC1, LMNA, BCL3, LYN, TET2, KAT6B, EIF1AX, HGF, MAPK1, MSH6, AR, CD79A, FH, TP63, SYK, PIK3CB, HSD3B1, APOBEC3B, RHBDF2, POU2AF1, FSTL3, PRKACA, ZNF384, ZBTB2, CXCR4, SET, TNFAIP3, AURKB, SPECC1, CD79B, FANCL, PRKAR1A, POLE, IDH2, BTG1, LRIG3, USP44, ERCC2, JAK1, ZFP36L2, RGPD3, POU5F1, NFKBIA, PWWP2A, KMT2D, EXO1, IGF2BP2, SDHB, CCR7, FANCB, PAX8, JUN, BIRC6, CTNNA2, HIF1A, KLHL6, GPC5, CDKN1A, TFPT, USP8, BCORL1, GSK3B, NFKB2, FAM135B, CNBP, ETV6, CDK8, SBDS, TSC2, ERRFI1, MYB, KMT2A, USP6, CPEB3, DCC, HEY1, DEK, RAD51D, ERCC3, FGF3, KIF5B, MLH1, KTN1, TSHR, BARD1, BCLAF1, THRAP3, FLT1, CEP57, CREBBP, SETD1B, CDH1, FANCE, MSH2, PRKCB, NDRG1, SOS1, CTNNA1, TFG, ZNF429, TMPRSS2, FANCG, NOTCH1, SFPQ, CYP2C8, SPOP, AFF4, PCBP1, CASP3, AIP, ETNK1, CUX1, IL7R, FLNA, MNX1, TET1, AFF3, FCRL4, MYCN, RHOA, ELF3, POLG, PPP2R1A, CCR4, APC, LMO1, RFWD3, BCL2L2, VTI1A, GOLGA5, AKT2, RANBP2, SIX2, GNA11, RPL5, RARG, MYH11, ACSL3, ITK, ELL, RNF43, TRIM24, NIN, MLLT11, MAGI2, TFEB, RAF1, DCAF12L2, SDHC, YWHAE, PICALM, NCOR2, KDM5C, EPHA5, ELF4, HMGA1, ETV1, DNAJB1, EXT1, CIITA, OMD, GPHN, S100A7, BRAF, CHIC2, XPO1, TP53, NF1, CHD2, NKX2-1, SPEN, ZFHX3, N4BP2, PREX2, NTRK1, ELANE, MAP2K2, PBRM1, CDKN2A, SRSF3, ACSL6, SRSF2, ZBTB16, FGFR2, PTPRT, SIX1, NUP93, CTNNB1, GLI1, LPP, CLP1, FOXR1, BTK, MTCP1, TCL1A, TCF3, GNA13, NUTM2B, ATM, FAS, PRF1, SPRED1, CSF1R, RHOH, BRD4, FLT4, STAT3, NFATC2, DCTN1, AXIN1, DNMT3A, KDR, EXT2, FCGR2B, PHOX2B, TAF15, VEGFA, KNSTRN, CCNE1, NOTCH3, PLCG1, ARHGAP5, NONO, PALB2, TPR, ZRSR2, PRDM16, TEC, SMARCE1, NBEA, ESR1, GRM3, RIT1, SMC1A, DGCR8, PIK3R1, COL2A1, BCOR, FAM47C, DIS3L2, ERCC1, HERPUD1, MECOM, CHST11, RALGDS, TOP1, CD28, LCP1, NCKIPSD, ROS1, DNM2, LASP1, GOPC, TNFRSF14, CDK4, RPL10, PBX1, STAT5B, CLIP1, MUTYH, ATRX, ABL1, IRF4, CBLB, PIK3CG, CRKL, EIF4A2, CTCF, KIAA1549, CD274, KLF6, WT1, STIL, FGF14, DDIT3, TCEA1, EPHA3, PDGFRA, INPP4B, WWTR1, FGF23, POLQ, AXIN2, IKBKE, SDC4, PAX3, ABI1, LARP4B, TCF7L2, ZEB1, GID4, ATR, PRDM1, LYL1, GATA3, AKT3, POLD1, PDCD1LG2, RET, AMER1, GPC3, NSD1, FGFR4, ARHGEF10, JAK3, GATA4, SRP72, HOXC13, FANCD2, NPM1, RSPO2, CDKN2C, RICTOR, ZNF479, NCOR1, CSMD3, SF3B1, CD209, NTRK3, EPHA7, ZNRF3, GATA6, NSUN2, BCL11A, SAMD9L, PLAG1, VHL, PRDM2, FIP1L1, CARD11, FANCA, IKZF1, TGIF1, SSX1, CNBD1, EED, BCL6, EP300, KDM6A, PSIP1, CDK12, ASXL1, FHIT, TLX3, IKBKB, SLIT2, SND1, BMPR1A, MSN, ELK4, DDX6, SPTA1, CDH10, BCL11B, FLT3, PTPRK, ERCC5, HSP90AA1, CDX2, COL3A1, PDE4DIP, ECT2L, BCL2L1, ARAF, FOXA1, TLX1, GRIN2A, GATA2, BAP1, ASXL2, PABPC1, ARHGEF10L, PTPRB, MACC1, TNC, CREB1, PTPN13, MALT1, IL2, STRN, LATS1, NF2, MSI2, RRAS, CIC, AXL, FGF6, PIK3C2B, NFIB, FOXL2, FAM131B, ARNT, CDC73, BRIP1, KIT, BCL9L, PCM1, ETV5, SRC, CRLF2, TRIP11, PTPRC, ATP1A1, CBL, ERCC4, MAML2, PAFAH1B2, HNRNPA2B1, FEV, ALK, NBN, DOT1L, UBR5, IDH1, BMP5, DKC1, CLTCL1, XPC, NOTCH2, FUS, IRS2, CDK6, TRAF7, SOX2, FRS2, FGF19, RAD17, HNF1A, PMS1

Column: Table_1.xlsx-Supplementary_Table_1-SYMBOL; Table_1.xlsx-Supplementary_Table_1-Gene
Caption: tumours identified in individuals from the extended cohort of 1222 people are reported in **Supplementary Table 1**  Click here for additional data file
Genes (5): RPN1, CDKN2A, HRAS, PALB2, CBFA2T3

Column: Table_5.xlsx-Arkusz1-SYMBOL; Table_5.xlsx-Arkusz1-Gene
Caption: Click here for additional data file
Genes (9): RPN1, CDKN2A, MSH6, JAK2, PALB2, HRAS, CBFA2T3, RAD51, PIK3CB
